Source: Rummagene, which extracts columns of genes from supplementary tables. Genes are given as human symbols even where the study used another organism, and not in the table's order.

Genes (10): EGFR, ESR1, GSK3B, HIF1A, JAK2, MAPK8, NR3C1, PPARA, PPARG, PTGS2
Column: NarraJ-4-e894.nxml-Table_3-Display_name

Paper: PMC11391997
